Paper: PMC5748438
Gene lists read by software from the paper's tables and supplementary files (Rummagene). Names were converted to human gene symbols, whatever the organism studied; row order is not kept.

Column: 10142_2017_Article_571.nxml--Family_1
Caption: contains 63 CYP genes, which belong to 17 gene families and 38 subfamilies (Table **2**)  Classification and copy number of Bactrian camel CYP gene familiesCYP7CYP8CYP11CYP17CYP19CYP20CYP21CYP24CYP26CYP27CYP39CYP46CYP51
Genes (10): CYP26A1, CYP24A1, CYP19A1, PTGIS, CYP27A1, CYP7A1, CYP46A1, CYP17A1, CYP51A1, CYP21A2
